Paper: PMC4924728
Gene lists read by software from the paper's tables and supplementary files (Rummagene). Names were converted to human gene symbols, whatever the organism studied; row order is not kept.

Column: oncotarget-07-14458.nxml--Gene
Caption: PPM1DBIRC5MDM2PUMABAXCDKN1ATP53NOXA
Genes (8): BIRC5, MDM2, PPM1D, BBC3, TP53, PMAIP1, CDKN1A, BAX
